Paper: PMC11883348
Source: Rummagene, which extracts columns of genes from supplementary tables. Genes are given as human symbols even where the study used another organism, and not in the table's order.

Column: vdaf024_suppl_supplementary_tables_s1-s4.xlsx-Table_S2-Unnamed_6
Genes (64): PPM1D, SETD2, BRAF, KRAS, TET2, DICER1, TGFBR2, NIPBL, SMARCA4, NOTCH3, KDM5A, CREBBP, KMT2D, ATM, TP53, TERT, SPRED1, NF1, AKT3, ATRX, PDGFRA, MSH6, ARID5B, BCORL1, KDM6A, IDH2, NOTCH1, PBRM1, PMS2, ACVR1, EIF1AX, CDKN2A, MSH2, RNF43, BCOR, PIK3R1, TSC1, NCKAP5, EP300, NRAS, SIN3A, RB1, BAP1, PIK3CA, TCF12, ARID2, HRAS, LZTR1, DNMT3A, PTEN, ARID1A, ZBTB20, SMARCB1, SOX10, CHD5, CNOT3, ARID1B, CDKN1C, IDH1, SMARCA2, EED, CIC, RPTOR, MLH1
